Paper: PMC7289175
Source: Rummagene, which extracts columns of genes from supplementary tables. Genes are given as human symbols even where the study used another organism, and not in the table's order.

Column: Table_3.docx-0-Gene_name
Caption: phenotype, such as ARHGAP29 (Letra et al., 2014) and GLI3 (Gurrieri et al., 2007) (**Supplementary Table S3**)  Candidates for the causative variant  Click here for additional data file
Genes (16): ARHGAP29, CYP26B1, DHCR7, DOLK, FOLH1, GLI3, GNAI3, IRF6, LOXHD1, MEIS3, MYOG, NEK2, RMND5A, SEMA3A, TBX4, TNS1
